Paper: PMC9109328
Gene lists read by software from the paper's tables and supplementary files (Rummagene). Names were converted to human gene symbols, whatever the organism studied; row order is not kept.

Column: 11658_2022_331_MOESM1_ESM.xlsx-Sheet1-symbol
Caption: Significant DERs were first identified among **1**  Additional file 1.Table S1. Identification of DElncRNAs and DEmRNAs
Genes (1005): A2ML1, ABCA8, ABCB1, ABI3BP, ABLIM1, ABLIM3, ABO, ACADL, ACKR1, ACOT12, ACP3, ACSM1, ACVR1C, ADAMTS12, ADAMTS14, ADAMTS2, ADAMTS8, ADAMTSL3, ADCYAP1R1, ADGRD1, ADGRF1, ADGRG5, ADH1A, ADH1C, ADH7, ADIRF, AGFG2, AHNAK, AIF1L, ALDH1A2, ALDH3B1, ALOX12, ALS2CL, AMPD1, AMTN, AMY1B, ANGPTL1, ANK2, ANKRD24, ANKRD31, ANKRD35, ANLN, ANO1, ANO5, ANXA1, ANXA9, AOC3, AP1G2, APLN, APOA1, APOB, APOBEC1, APOC1, APOD, APOE, AQP3, AQP7, AQP9, ARFGAP2, ARHGAP40, ARHGEF10L, ARID5A, ARLN, ARSF, ASB5, ASIC5, ASPA, ASPG, ASPN, ASTN1, ATOH8, ATP10B, ATP13A4, ATP1A2, ATP6V0A4, ATP6V0D2, AURKA, AURKB, B3GALT5, B3GNT6, B4GALT3, BAMBI, BARX1, BARX2, BBOX1, BCAS1, BCAT1, BCHE, BCL2L15, BCR, BEX4, BGN, BIRC5, BLM, BLNK, BMP8B, BNC2, BPIFB1, BPIFB2, BRME1, BTBD19, BTNL9, BUB1, C15orf62, C1QL4, C1QTNF12, C1QTNF6, C1QTNF7, C1orf87, C6orf132, C6orf58, C7, C7orf57, C9orf152, CA13, CA3, CA9, CAB39L, CABYR, CACNG4, CADM2, CADM3, CALB1, CAMK2N2, CAPN14, CAPN5, CAPN6, CASQ2, CASTOR1, CAVIN2, CBS, CCDC160, CCDC178, CCDC50, CCDC69, CCDC7, CCL14, CCL19, CCL7, CCN4, CCNA1, CCNB2, CD1E, CD207, CD24, CD276, CD38, CDA, CDC45, CDCA3, CDCA5, CDH19, CDK1, CDKN3, CDSN, CDX1, CEACAM1, CEACAM3, CEACAM5, CEACAM6, CEACAM7, CEMIP, CENPF, CENPM, CEP126, CEP55, CERCAM, CES2, CFAP251, CFAP46, CFD, CFHR4, CFTR, CGNL1, CH25H, CHAC1, CHRDL1, CHRNA1, CHST1, CHST9, CIDEA, CILP, CILP2, CIMAP2, CITED1, CKMT2, CLCA4, CLDN10, CLDN17, CLDN7, CLDN8, CLEC3B, CLEC4F, CLIC3, CLMB, CLPS, CLSPN, CLU, CMA1, CNFN, CNGA1, CNGA3, CNGB3, COBL, COL10A1, COL11A1, COL12A1, COL1A1, COL1A2, COL22A1, COL2A1, COL3A1, COL5A1, COL5A2, COL6A3, COL6A5, COL8A1, COXFA4L3, CPEB3, CPNE6, CRABP2, CRACDL, CRB1, CRCT1, CRISP2, CRISP3, CRNN, CRTAC1, CRYAB, CRYBG1, CRYM, CSF2, CSMD2, CST1, CST2, CST6, CSTB, CSTL1, CTHRC1, CTNNA3, CTTNBP2, CWH43, CXCL1, CXCL10, CXCL11, CXCL17, CXCL6, CXCL8, CXCL9, CXCR2, CYP21A2, CYP24A1, CYP26A1, CYP27B1, CYP2C18, CYP2C19, CYP2C8, CYP2C9, CYP2E1, CYP2F1, CYP2J2, CYP3A5, CYP3A7, CYP4B1, CYP4X1, CYSRT1, DAPL1, DCLK1, DCSTAMP, DEF6, DEGS2, DENND2C, DES, DHRS1, DISC1, DKK4, DLGAP5, DLL3, DLX1, DLX2, DLX4, DLX6, DMRT2, DMRTA1, DNAH17, DNASE1L3, DNMT3B, DOP1B, DPPA2, DPT, DRAXIN, DSPP, DTL, DUOX1, DUSP5, DYNAP, DYNLT2B, ECHDC2, ECHDC3, ECM1, ECRG4, ECT2, EHD3, EHF, ELN, EMP1, EN1, ENPP6, ENTREP1, EPB41L3, EPCAM, EPHA6, EPHB2, EPHX2, EPHX3, EPS8L1, EPS8L2, EPYC, ERBB4, ESM1, ESPL1, ESRRG, EVA1A, EVPL, EVPLL, EXPH5, EYA2, F10, FABP12, FADS1, FADS2, FAM107A, FAM13C, FAM163B, FAM194C, FAM25A, FAM3B, FAM3D, FAM89A, FAP, FBN2, FBXL16, FCER1A, FCGBP, FCGR3A, FGF10, FGF14, FGF19, FGF9, FHL1, FHL5, FLG, FLT3, FMO2, FN1, FNDC1, FNDC4, FOXM1, FRRS1L, FSCN1, FST, FUT3, FUT5, FUT6, FXYD1, FYB2, GABRR1, GALNT12, GALNT16, GALNT6, GATA4, GATM, GBP6, GCKR, GCNT3, GDPD3, GFRA1, GJB7, GLI1, GLIPR1L2, GMDS, GNA14, GNAO1, GNGT1, GNRHR, GPATCH3, GPD1L, GPR158, GPR15LG, GPR176, GPR19, GPR45, GPX3, GPX6, GREM2, GRHL3, GRIN2A, GRIN2D, GRP, GSDME, GTSE1, GUCA1A, GYPB, GYS2, H2BC13, H2BW1, HES5, HEY1, HIF3A, HJURP, HLA-DQB2, HLCS, HLF, HMGA2, HMGB4, HMGCS2, HOMER3, HOPX, HOXA10, HOXA9, HOXC10, HOXC11, HOXC13, HOXC8, HOXD1, HOXD10, HOXD11, HOXD13, HPCAL4, HPGD, HPSE2, HS3ST1, HS3ST6, HSPB6, HSPB8, HTR2C, HTR3B, HYAL1, ICA1, IFI44L, IFI6, IGF2BP1, IGF2BP2, IGF2BP3, IGFBP3, IGFL1, IGFL2, IGSF10, IGSF9B, IKZF2, IL11, IL11RA, IL12A, IL18, IL1RN, IL2, IL24, IL33, IL34, IL36A, IL4I1, INHBA, IP6K3, IQCF1, ISG15, ITGA8, ITIH5, ITM2A, JCHAIN, KANK1, KAT2B, KCNA2, KCNA5, KCNA7, KCNB1, KCNIP4, KCNMA1, KDELR3, KEL, KIF14, KIF18A, KIF20A, KIF26B, KIF2C, KLB, KLF8, KLHDC7B, KLHDC8A, KLK11, KLK12, KLK13, KLKB1, KMT2D, KPRP, KRT13, KRT15, KRT2, KRT222, KRT32, KRT4, KRT78, KRTAP20-1, KRTAP3-2, KRTAP4-1, LAMA1, LAMB3, LAMB4, LAMC2, LAMP5, LAPTM4B, LCN1, LCN2, LCN6, LDHD, LEP, LGALS1, LGI1, LGR5, LHX2, LHX5, LIPH, LMO7, LMOD1, LMOD3, LNX1, LOX, LOXL2, LPCAT1, LPIN1, LRP12, LRRC15, LRRC2, LRRC26, LRRC3B, LRRK2, LTF, LUM, LYPD2, LYPD3, MAB21L3, MACC1, MACROD2, MAFA, MAGEA1, MAGEA10, MAGEA11, MAGEA12, MAGEA2, MAGEA3, MAGEA4, MAGEA9B, MAL, MALL, MAMDC2, MAOB, MAPK4, MAPT, MARCKSL1, MED16, MEST, MET, MEX3A, MFAP2, MGAT4D, MGLL, MINDY1, MISP, MKI67, MME, MMEL1, MMP1, MMP10, MMP11, MMP12, MMP13, MMP3, MMRN1, MORN3, MORN5, MOV10L1, MPP4, MPP7, MPZ, MPZL3, MS4A1, MSC, MSR1, MSX2, MT1G, MTHFD1L, MTLN, MUC1, MUC15, MUC22, MUC5AC, MUC5B, MUCL1, MUSTN1, MXD1, MYBL2, MYEF2, MYEOV, MYH11, MYH13, MYO5C, MYOC, MYOCD, MYOZ1, MYRIP, MYZAP, N4BP3, NANOS2, NCAM1, NCCRP1, NCR1, NDOR1, NDRG2, NEBL, NECAB2, NEK2, NELL2, NEXMIF, NFIA, NIBAN2, NLGN1, NME5, NMU, NOX4, NR3C2, NRG2, NTNG1, NUCB2, NUTM2A, NXPE2, NXPE4, NXPH4, OCA2, OCLN, ODC1, OGN, OLR1, ONECUT2, OR10G3, OR4S1, OR7E24, OTOF, OTOP3, P2RX3, P2RY14, P4HA3, PACSIN1, PADI1, PAIP2B, PAQR8, PAX1, PAX9, PCDH11Y, PCP4, PCSK2, PCSK9, PDE1C, PDE6A, PDGFRL, PDK4, PDZRN4, PFN2, PGF, PGLYRP3, PGM5, PHF12, PHYHD1, PI16, PIGR, PIK3C2G, PIMREG, PITX1, PKHD1L1, PKIB, PLA2G2A, PLA2G7, PLAC1, PLAC8, PLAC9, PLAU, PLAUR, PLCXD3, PLLP, PLN, PLPP4, PNLIPRP3, PNPLA1, POF1B, POPDC3, POSTN, POTEE, POU6F2, PPEF1, PPL, PPP1R1B, PPP1R3C, PPP1R9A, PPP4R4, PRAME, PRAMEF10, PRDM13, PRKAA2, PROM1, PRR15L, PRR27, PRR4, PRR5L, PRR9, PRRG3, PRSS1, PRSS27, PRSS3, PTCHD1, PTGDS, PTGIS, PTHLH, PTK6, PXDN, PXMP2, PYGM, RAB11FIP1, RAB25, RAB3B, RAB9B, RAD51AP1, RAD54L, RAET1E, RANBP9, RASAL1, RBFOX3, RBM20, RBP1, RBP7, RBPMS2, RCAN2, RDH12, RERGL, RFC4, RGN, RGS7BP, RGS9BP, RHBG, RHCG, RIC3, RIMS1, RIMS2, RMND5B, RNASE10, RNASE7, RNF183, ROR1, RPS6KA6, RPTN, RRAD, RRAGD, RSAD2, RSPO2, RUMY2, RUNDC3B, RWDD1, RYR1, S100A14, S100A7A, S100A8, S100A9, S100P, SALL4, SAMD5, SASH1, SBSN, SCARA5, SCEL, SCG2, SCGB1D1, SCGB1D2, SCGB1D4, SCGB2A2, SCGB3A1, SCIN, SCN5A, SCN7A, SCNN1A, SCNN1B, SCRG1, SCUBE1, SDCBP2, SDR16C5, SDS, SELENBP1, SEMA3E, SERPINB1, SERPINB10, SERPINB11, SERPINB12, SERPINB13, SERPINB2, SERPINB3, SERPINB4, SERPINE1, SFI1, SFRP1, SFRP4, SFRP5, SH2D5, SH3BGRL2, SHISA2, SHISA3, SHOC1, SHROOM3, SIM2, SIX1, SIX4, SLC10A5, SLC11A1, SLC13A4, SLC16A6, SLC16A7, SLC16A9, SLC24A2, SLC24A3, SLC25A4, SLC27A6, SLC37A1, SLC38A3, SLC39A2, SLC44A5, SLC46A2, SLC4A4, SLC5A1, SLC5A12, SLC6A1, SLC6A4, SLC7A11, SLC7A2, SLC7A4, SLCO1A2, SLCO1B3, SLITRK3, SLITRK5, SLPI, SLURP1, SLURP2, SMIM5, SMTNL2, SNX10, SNX31, SORBS1, SORBS2, SORCS1, SORT1, SOST, SOWAHB, SOX11, SOX5, SP9, SPACA4, SPAG5, SPANXA1, SPANXC, SPATA18, SPATA19, SPHKAP, SPINK5, SPINK7, SPINK8, SPNS2, SPOCD1, SPOCK1, SPOCK3, SPP1, SPRR2A, SPRR2B, SPRR2D, SPRR2E, SPRR2F, SPRR3, SPX, SRY, SSTR1, ST3GAL4, ST6GALNAC1, ST8SIA6, STATH, STC2, STEAP4, STIL, STRA6, STUM, SUGCT, SULF1, SULT2A1, SUSD4, SVIP, SYNM, SYNPO2, SYNPO2L, SYT14, TAFA5, TBX1, TBX15, TCF21, TCF24, TCN1, TCP11L2, TDO2, TEAD3, TEC, TENT5B, TF, TFAP2B, TFF3, TFRC, TGFBI, TGFBR3, TGM1, TGM3, TGM6, THSD4, THY1, TM4SF19, TM7SF2, TMEFF2, TMEM100, TMEM139, TMEM154, TMEM26, TMEM40, TMEM45B, TMEM74, TMPRSS11A, TMPRSS11B, TMPRSS11D, TMPRSS11E, TMPRSS11F, TMPRSS2, TMT1A, TNFAIP6, TNFRSF12A, TNFRSF18, TOP2A, TOX3, TP53I3, TP53INP2, TPO, TPRG1, TPX2, TREH, TREM1, TREM2, TRIP10, TRIP13, TRMT10B, TRNP1, TSBP1, TSGA10IP, TSPAN8, TTC39A, TTC9, TTK, TTR, TTYH3, TUBB3, UBE2C, UBE2T, UBL3, UBXN10, UCHL1, UFSP2, ULBP1, UNC93A, UPK1A, UPK3B, VAX1, VCAN, VEGFD, VSIG10L, VSIG2, WDHD1, WDR3, WDR54, WDR72, WNK4, WNT2, XK, XKR4, XKR9, XPNPEP2, YIPF7, YOD1, ZBTB7C, ZC3H12D, ZDHHC15, ZG16B, ZIC2, ZIC5, ZNF185, ZNF365, ZNF431, ZNF536, ZNF662, ZNF750

Column: 11658_2022_331_MOESM5_ESM.xlsx-cor1-mRNA
Caption: Additional file 5.Table S5. List of lncRNA signature and corresponding connection pairs
Genes (91): ABLIM1, ADAMTSL3, ANO5, ANXA1, ARLN, ASB5, ASPG, C6orf132, CA9, CALB1, CDSN, CEACAM1, CFHR4, CFTR, CILP, CNFN, COL22A1, CRCT1, CST1, CST2, CSTB, DEGS2, EPS8L1, EXPH5, FAM25A, FAM89A, GALNT16, GNGT1, GPR45, GRHL3, HMGB4, IGFL2, IL18, KCNA7, KCNMA1, KLF8, KLK11, KPRP, LAMP5, LCN1, LDHD, MAFA, MAGEA1, MAGEA10, MAGEA11, MAGEA4, MAGEA9B, MAMDC2, MISP, MORN5, MUC15, MXD1, NELL2, PAIP2B, PCDH11Y, PCSK2, PGLYRP3, PLAU, PNPLA1, POF1B, PPEF1, PRR9, PTGIS, PXMP2, RAB25, RAB9B, RNASE7, S100A7A, S100P, SASH1, SBSN, SCN7A, SERPINB12, SERPINB2, SHISA3, SLC13A4, SLC16A9, SLC5A1, SLCO1B3, SLPI, SPACA4, SPRR2A, SPRR2B, SPRR2D, SPRR2E, SPRR2F, STUM, SYNPO2, TMPRSS11E, TTC39A, ZNF750

Column: 11658_2022_331_MOESM2_ESM.xlsx-unicox-infor-sig-symbol
Caption: A total of 114 PDERs, including **2**  Additional file 2.Table S2. List of total PDERs after univariate cox regression analysis
Genes (92): ABLIM1, ADAMTSL3, ANO1, ANO5, ANXA1, ARLN, ASB5, ASPG, C6orf132, CA9, CALB1, CDSN, CEACAM1, CFHR4, CFTR, CILP, CNFN, COL22A1, CRCT1, CST1, CST2, CSTB, DEGS2, EPS8L1, EXPH5, FAM25A, FAM89A, GALNT16, GNGT1, GPR45, GRHL3, HMGB4, IGFL2, IL18, KCNA7, KCNMA1, KLF8, KLK11, KPRP, LAMP5, LCN1, LDHD, MAFA, MAGEA1, MAGEA10, MAGEA11, MAGEA4, MAGEA9B, MAMDC2, MISP, MORN5, MUC15, MXD1, NELL2, PAIP2B, PCDH11Y, PCSK2, PGLYRP3, PLAU, PNPLA1, POF1B, PPEF1, PRR9, PTGIS, PXMP2, RAB25, RAB9B, RNASE7, S100A7A, S100P, SASH1, SBSN, SCN7A, SERPINB12, SERPINB2, SHISA3, SLC13A4, SLC16A9, SLC5A1, SLCO1B3, SLPI, SPACA4, SPRR2A, SPRR2B, SPRR2D, SPRR2E, SPRR2F, STUM, SYNPO2, TMPRSS11E, TTC39A, ZNF750
